Paper: PMC7924970
Gene lists read by software from the paper's tables and supplementary files (Rummagene). Names were converted to human gene symbols, whatever the organism studied; row order is not kept.

Column: v1.xml-TABLE_7-Gene
Genes (10): CNPY1, ZNF365, CCDC170, TTC28, NEK10, FGFR2, INSIG1, TOX3, ERBB4, CASP8
